Paper: PMC9664520
Source: Rummagene, which extracts columns of genes from supplementary tables. Genes are given as human symbols even where the study used another organism, and not in the table's order.

Column: mmc4.xlsx-Tomtom_result-Supplementary_Table_4_TOMTOM_result_of_comparison_between_candidate_regulators_and_gold_regulators
Caption: Table S4. TOMTOM result between candidate regulator and gold regulators
Genes (16): CELF5, ALKBH8, CELF4, MTO1, MFAP1, RBMX2, CSTF2T, RNF113A, NOL10, GIGYF2, REXO4, ARL6IP4, ZFC3H1, ZC3H12A, CDK11B, ADARB1

Column: mmc4.xlsx-Tomtom_result-Unnamed_1
Caption: Table S4. TOMTOM result between candidate regulator and gold regulators
Genes (17): ALKBH5, ELAVL1, RBM4B, DDX54, MRPL44, CASC3, FMR1, IGF2BP3, U2AF2, SNRPA, DDX5, DUSP11, TARDBP, HNRNPC, DDX42, RBM41, NOVA2

Column: mmc5.xlsx-Sheet1-Supplementary_table_6_Validation_of_90_predicted_regulators_by_multiple_evidence
Caption: Table S6. Validation of 90 predicted regulators by multiple instances of evidence
Genes (90): FMR1, CASC3, DDX23, U2AF2, PTBP2, CELF1, MTO1, RBBP6, GIGYF2, HNRNPR, ZNF768, REXO4, RBM41, IGF2BP3, NOVA2, SRSF1, WDR33, SCAF11, HNRNPA1L2, NOVA1, SF3A3, RBM10, RBM23, RNPS1, THRAP3, SNRPF, PWP2, SNRPA, NOL10, MFAP1, RBM19, RPL17, HNRNPM, HNRNPUL1, SF3A2, LUC7L, FXR2, MRPL44, PSIP1, PABPC4, SNRPA1, HNRNPA2B1, PDCD11, SNRNP200, SRRT, CSTF2T, HNRNPF, NOP56, DDX54, YTHDC1, TRMT1, TARDBP, LUC7L3, UPF3B, CDK11B, ELAVL1, POLR2B, AKAP8L, RBMX2, DDX5, RNPC3, PUM1, SREK1, SARNP, ZRANB2, ZCCHC8, DDX42, ARL6IP4, KHSRP, SFPQ, HNRNPC, ADARB1, SRPK1, DUSP11, RPS3, RBM4B, NOC4L, CELF5, DHX8, KHDRBS1, SLTM, HNRNPD, RNF113A, RPS12, ZFC3H1, SRSF5, ZC3H12A, ALKBH5, ALKBH8, CELF4

Column: mmc3.xlsx-multiple_biological_association-Supplementary_table_3_Candidates_are_supported_by_physical_interation_shared_TF_and_coexpression_evidence
Caption: Table S3. Candidates are supported by physical interaction, shared TFs, and co-expression evidence
Genes (73): RBM19, RBM23, ZFC3H1, TRMT1, PTBP2, HNRNPA1L2, NOP56, SRPK1, SARNP, SREK1, WDR33, REXO4, PDCD11, DDX23, ARL6IP4, HNRNPA2B1, SRSF5, SF3A2, ADARB1, CDK11B, SNRNP200, MTO1, PABPC4, HNRNPR, FXR2, SRSF1, THRAP3, RBMX2, RPS12, SFPQ, PUM1, ZRANB2, ZCCHC8, PSIP1, KHDRBS1, LUC7L, RBM10, PWP2, LUC7L3, AKAP8L, SF3A3, ALKBH8, RPL17, NOVA1, KHSRP, ZNF768, RNPS1, SNRPF, HNRNPUL1, RPS3, MFAP1, RNPC3, ZC3H12A, SLTM, CELF4, CSTF2T, DHX8, HNRNPF, SNRPA1, CELF5, RBBP6, NOC4L, NOL10, UPF3B, HNRNPD, YTHDC1, GIGYF2, POLR2B, HNRNPM, CELF1, SCAF11, SRRT, RNF113A
